Paper: PMC12697342 (part 1 of 9)
Source: Rummagene, which extracts columns of genes from supplementary tables. Genes are given as human symbols even where the study used another organism, and not in the table's order.

Column: jem_20250471_tables2.xlsx-Cluster_1_GALT_FRC-gene
Genes (1235): A2M, ABCA10, ABCA6, ABCA8, ABCA9, ABCC3, ABHD17C, ABHD2, ABHD5, ABI3BP, ABLIM1, ACKR1, ACKR3, ACOT7, ACP5, ACSL4, ACTB, ACTN1, ACVRL1, ADAM28, ADAM9, ADAMDEC1, ADAMTS1, ADAMTS2, ADAMTS5, ADAMTSL1, ADAMTSL3, ADAMTSL4, ADARB1, ADD3, ADGRD1, ADGRL2, ADGRL3, ADH1B, ADI1, ADIRF, ADISSP, ADRA2A, AEBP1, AFF3, AFF4, AGTRAP, AHNAK, AK3, AKAP12, AKAP13, AKR1B1, ALDH1A3, ALKAL2, AMD1, ANGPT1, ANGPTL1, ANGPTL2, ANGPTL4, ANK2, ANKRD29, ANKRD50, ANTXR1, ANTXR2, ANXA1, ANXA2, ANXA4, ANXA5, AOPEP, AOX1, AP1S2, APBB1IP, APCDD1, APLP2, APOC1, APOD, APOL1, APP, AR, ARF4, ARF5, ARGLU1, ARHGAP15, ARHGAP18, ARHGAP20, ARHGAP21, ARHGAP6, ARL4C, ARL4D, ARL6IP5, ARLN, ARPC5, ARRDC2, ARRDC4, ASB13, ASPN, ATF3, ATOSA, ATP1A1, ATP1B1, ATP2A2, ATP5F1E, ATP6AP2, ATP6V0D1, ATP8A1, ATRAID, AXL, AZIN1, BACE2, BAG3, BASP1, BBLN, BCAT1, BCHE, BCL2, BCLAF1, BEX3, BGN, BHLHE40, BIN1, BIRC3, BLOC1S1, BMP2, BMP2K, BMP4, BMP5, BMPER, BNIP3, BNIP3L, BRD2, BSG, BTF3, BTG1, BTG2, BTN2A2, BZW1, C11orf96, C17orf58, C1QTNF2, C1QTNF3, C1R, C1RL, C1orf21, C1orf54, C2CD2, C3, C7, CALD1, CALHM6, CALM1, CALR, CALU, CAMK2N1, CAPN2, CAPNS1, CAPZB, CARD16, CAV1, CAV2, CAVIN3, CBR1, CBR3, CBX6, CCDC102B, CCDC107, CCDC186, CCDC28B, CCDC50, CCDC68, CCL11, CCL13, CCL19, CCL2, CCL21, CCL8, CCN1, CCN2, CCN5, CCND1, CCNG1, CCNI, CCNL1, CCS, CD14, CD151, CD200, CD24, CD248, CD302, CD34, CD4, CD40, CD55, CD74, CD81, CD82, CD9, CDC37L1, CDC42, CDC42EP2, CDC42EP4, CDC50A, CDIPT, CDK14, CDKN1A, CDKN1C, CEBPB, CEBPD, CELF2, CENPW, CERCAM, CERS6, CES1, CFB, CFD, CFH, CFHR1, CFL1, CH25H, CHIC2, CHL1, CHODL, CHORDC1, CHRDL2, CHRNA3, CHST7, CILP, CIMAP1B, CIRBP, CITED2, CKB, CLDN11, CLEC11A, CLEC14A, CLEC2B, CLEC3B, CLGN, CLIC1, CLIC2, CLIC4, CLIP3, CLMP, CLSTN3, CLTB, CLU, CMIP, CMTM3, CNN2, CNRIP1, CNST, CNTN4, COL12A1, COL13A1, COL15A1, COL18A1, COL1A1, COL1A2, COL3A1, COL4A1, COL4A2, COL4A4, COL5A1, COL5A2, COL6A1, COL6A2, COL6A3, COL6A5, COLEC11, COPZ2, COQ10B, COQ8A, COX7A1, COX7A2L, COX8A, COXFA4L2, CP, CPE, CPED1, CPM, CPNE8, CPQ, CPVL, CRACD, CREB3L1, CREB5, CRIP1, CRIP2, CRISPLD2, CRYBG3, CSNK1A1, CSRNP1, CSRNP3, CSRP2, CST3, CSTB, CTDSPL, CTSA, CTSB, CTSC, CTSD, CTSH, CTSL, CTSS, CXCL1, CXCL12, CXCL13, CXCL14, CXCL6, CXCR4, CYB5R3, CYBA, CYCS, CYGB, CYP1B1, CYP4B1, CYP7B1, DAAM1, DAB2, DACH1, DAPK1, DBI, DBN1, DCBLD1, DCN, DDHD1, DDIT3, DDIT4, DDX21, DEPP1, DERL1, DIO2, DKK3, DLC1, DLGAP4, DLL1, DMKN, DMRTA1, DNAJA1, DNAJB1, DNAJB4, DNAJC1, DNAJC7, DNASE2, DNPH1, DOCK10, DPP4, DPP7, DPT, DPYSL2, DSEL, DSP, DST, DTNA, DUSP5, DYNLL1, DYNLT3, ECE1, ECM1, EDEM2, EDF1, EDIL3, EDNRB, EEA1, EEF1A1, EEF1D, EEF2, EEIG2, EFCC1, EFEMP1, EFEMP2, EFHD1, EFNA5, EHD2, EIF1, EIF1B, EIF2S3, EIF3D, EIF3E, EIF3L, EIF4A3, EIF4B, EIF4G2, EIF5, ELANE, ELL2, ELN, EMB, EMID1, EMILIN1, EMILIN2, EMP1, EMP3, ENAH, ENC1, ENG, ENO1, ENPP6, ENTPD1, EPHB6, EPHX1, ERLEC1, ETHE1, ETS2, EVA1A, EXOC3L4, F2R, F3, FABP4, FABP5, FADS1, FADS2, FAIM2, FAM107A, FAM13A, FAM171A1, FAM184A, FAM20A, FARP1, FAT1, FAU, FBL, FBLN1, FBLN2, FBLN5, FBN1, FBXO2, FCGRT, FDCSP, FERMT2, FGD4, FGD6, FGF7, FGFR2, FHL1, FHL2, FHOD3, FILIP1, FILIP1L, FKBP10, FKBP1A, FKBP5, FKBP9, FLNB, FLRT2, FN1, FNDC1, FNDC3B, FOS, FOSB, FOSL2, FOXF1, FOXO3, FSCN1, FST, FSTL1, FTH1, FTL, FUCA2, FXYD1, FXYD5, FXYD6, FYN, FZD1, FZD7, G0S2, GAA, GAB1, GABARAPL1, GADD45A, GADD45G, GALNT15, GAS6, GAS7, GASK1B, GBP1, GCLM, GDF15, GEM, GFPT2, GFRA1, GGT5, GINM1, GJA1, GLRX, GLUD1, GMFG, GNAI1, GNAL, GNG11, GP1BA, GPC1, GPC3, GPCPD1, GPNMB, GPR137, GPRC5A, GPX3, GREM1, GRIA4, GRK5, GRN, GSN, GSTM3, GSTM5, GTF2B, GUCY1A1, GUCY1B1, GUK1, GULP1, GUSB, H1-10, H1-2, H1-4, H2AX, H2AZ1, HAAO, HACD4, HAPLN1, HAPLN3, HAS2, HERPUD1, HES1, HEXA, HEXB, HIF3A, HIGD1A, HIGD2A, HINT1, HLA-B, HLA-DMA, HLA-DPA1, HLA-DPB1, HLA-DQA1, HLA-DQB1, HLA-DRA, HLA-DRB1, HLA-DRB5, HLA-E, HMGN3, HNRNPA1, HPGD, HPSE2, HS3ST3A1, HS6ST1, HSBP1, HSP90AA1, HSP90B1, HSPA1A, HSPA1B, HSPA2, HSPA5, HSPA8, HSPB8, HSPG2, HSPH1, HTATIP2, HTRA1, HTRA3, ICAM1, ICAM2, ID1, ID2, ID3, ID4, IER2, IER3, IFI27, IFI27L2, IFI6, IFIT1, IFIT3, IFITM1, IFITM2, IFITM3, IFNGR1, IGF1, IGF2R, IGFBP3, IGFBP4, IGFBP5, IGFBP6, IGFBP7, IGSF10, IL11RA, IL15, IL1R1, IL27RA, IL33, IL34, IL4I1, IMPDH2, ING1, INPP4A, INTS6, IP6K2, IQGAP2, IRF1, ISG15, ISG20, ISOC1, ITGA11, ITGA5, ITGB1, ITGB1BP1, ITGB5, ITM2A, ITM2B, ITM2C, ITPRID2, JAK2, JDP2, JUN, JUND, KAZN, KCNS3, KDM6B, KEL, KHDRBS3, KIAA0040, KITLG, KLF10, KLF2, KLF4, KLF6, KLF9, KLHL23, KLHL5, KREMEN1, KRT10, KRT18, LACTB, LAMA2, LAMA4, LAMB1, LAMC1, LAMP1, LAMP2, LAP3, LBH, LDHA, LDHB, LDLR, LEPR, LEPROT, LGALS1, LGALS3BP, LGI2, LGMN, LIMCH1, LIMS1, LIN7A, LMCD1, LMNA, LMO4, LOX, LOXL2, LPAR1, LRIG1, LRP1, LRPAP1, LRRC32, LRRFIP2, LRRN3, LRRN4CL, LSAMP, LSM6, LSP1, LTBP1, LTBP2, LTBP3, LTBP4, LUC7L3, LUM, LXN, MACF1, MAFB, MAFF, MAMDC2, MAML2, MAP1B, MAP1LC3A, MAP1LC3B, MAP3K8, MARCKS, MARCKSL1, MATN2, MCTP1, MDFI, MEDAG, METRNL, MFAP5, MGAT1, MGLL, MGP, MGST1, MICALL2, MID1, MIF, MMD, MMP11, MMP14, MMP2, MRC2, MSC, MT-ATP8, MT1A, MT1E, MT1M, MT1X, MT2A, MTHFD2, MTUS1, MUC12, MUSK, MXD4, MXRA5, MXRA8, MYADM, MYBPC2, MYC, MYH9, MYL12A, MYL12B, MYL6, MYL6B, MYLK, MYO10, MYO16, MYOF, NACA, NAMPT, NAP1L1, NAV1, NBL1, NCOR2, NDFIP1, NDRG2, NEDD9, NEGR1, NENF, NES, NET1, NEU1, NEXN, NFASC, NFE2L2, NFE2L3, NFIB, NFIL3, NFIX, NFKB2, NFKBIA, NFYB, NHERF2, NIBAN1, NID1, NKX2-3, NLRP1, NOP53, NOTCH3, NPB, NPM1, NPTN, NQO1, NR2F2, NR3C1, NR4A1, NR4A2, NSG1, NTAN1, NTF3, NTN4, NUCB1, NUCB2, NUDT4, OAF, OAZ1, ODF2L, OGN, OLFML3, OMD, OS9, OSBPL8, OSR1, OSR2, OST4, OTULINL, P2RX1, P4HA1, P4HA2, PAG1, PALM, PAM, PAMR1, PAPLN, PAPPA, PAPSS2, PARK7, PARM1, PBXIP1, PCDH11X, PCDH18, PCDH19, PCDH7, PCDH9, PCOLCE2, PCSK5, PCSK6, PCYOX1, PDE1B, PDE3A, PDE3B, PDE4DIP, PDE5A, PDGFRA, PDIA3, PDK4, PDLIM1, PDLIM2, PDLIM3, PDLIM5, PDPN, PEAK1, PER2, PGF, PGRMC1, PHACTR2, PHF11, PHLDA1, PHLDA2, PHLDB1, PHPT1, PI16, PID1, PIGT, PIK3R1, PITX1, PKDCC, PKM, PKP2, PLA2G2A, PLA2G4C, PLAC9, PLAT, PLAU, PLAUR, PLBD1, PLD3, PLD5, PLEKHA5, PLEKHF1, PLEKHH2, PLOD1, PLP2, PLPP3, PLTP, PLXDC1, PLXDC2, PMP22, PNISR, PNRC2, PODN, POLA2, POLR2L, POSTN, PPA1, PPDPF, PPIB, PPIC, PPP1R12B, PPP1R14A, PPP1R14B, PPP1R15B, PPP1R2, PRDM1, PRDX5, PRELP, PREX2, PRICKLE2, PRKG1, PROCR, PROS1, PRPS2, PRRX1, PRSS23, PSD3, PSMB9, PSME2, PTCH1, PTGDR2, PTGDS, PTGER1, PTGER2, PTGIS, PTGS2, PTK7, PTMA, PTMS, PTN, PTPRD, PTPRG, PTS, PXDC1, PXDN, PXK, QSOX1, RAB13, RAC1, RACK1, RAI14, RAI2, RAMP3, RASD1, RB1CC1, RBBP6, RBM3, RBMS1, RBP1, RBP5, RBPJ, RCSD1, RDH10, RECK, RELB, REV3L, REXO2, RFLNB, RGCC, RGMA, RGS10, RGS16, RHOA, RHOB, RHOBTB3, RHOQ, RNF150, RNF19A, RNH1, ROBO1, RORA, RPL10, RPL10A, RPL11, RPL12, RPL13, RPL13A, RPL14, RPL15, RPL17, RPL18, RPL18A, RPL21, RPL23, RPL23A, RPL26, RPL27A, RPL3, RPL31, RPL32, RPL34, RPL35A, RPL36AL, RPL37A, RPL4, RPL5, RPL6, RPL7, RPL8, RPL9, RPLP0, RPLP1, RPLP2, RPS14, RPS15, RPS15A, RPS17, RPS18, RPS19, RPS19BP1, RPS2, RPS20, RPS23, RPS24, RPS25, RPS27A, RPS3, RPS3A, RPS4X, RPS5, RPS6, RPS6KA2, RPS8, RPS9, RPSA, RRAD, RRAS, RRBP1, RSL1D1, RSL24D1, RSPO1, RSPO3, RSRC2, RTN4, RUNX1, RUNX2, S100A10, S100A11, S100A4, S100A6, S1PR3, SAMHD1, SAP18, SARAF, SASH1, SAT1, SBDS, SCARA5, SCARB2, SCN7A, SCP2, SCPEP1, SCT, SCUBE1, SCUBE2, SDC2, SDCBP, SDF4, SELENOM, SELENOW, SEMA3A, SEMA3B, SEMA3C, SEMA3E, SEMA5A, SEPTIN11, SERF2, SERP1, SERPINB9, SERPINE1, SERPINE2, SERPINF1, SERPINF2, SERPINH1, SERTAD1, SESTD1, SF3B2, SFPQ, SFRP1, SFRP2, SGCB, SGCE, SH3BGRL3, SH3D19, SH3KBP1, SIRAL1, SKAP2, SLC19A2, SLC1A5, SLC22A3, SLC25A6, SLC29A1, SLC2A4RG, SLC38A2, SLC40A1, SLC66A3, SLC9A9, SLCO2B1, SLCO3A1, SLIT2, SLIT3, SLITRK6, SLPI, SMAP2, SMIM14, SMIM3, SMOC2, SMPDL3A, SMTN, SNCAIP, SOCS1, SOCS3, SOD2, SON, SOX4, SOX6, SP5, SPAG9, SPARC, SPARCL1, SPATS2L, SPIB, SPIC, SPON1, SPON2, SPRY1, SPRY2, SPRY4, SPTSSA, SQLE, SRD5A1, SRPX, SRSF3, SRSF7, SSC5D, SSR4, ST13, ST8SIA4, STARD10, STEAP4, STING1, STK24, STMN2, SULF1, SULF2, SUMF2, SVEP1, SVIL, SYCE1L, SYNPO2, TACC1, TAGLN, TAGLN2, TBX2, TBX3, TCEAL9, TCF12, TCF21, TCF4, TCIM, TDO2, TENT5A, TFPI, TGFB1I1, TGFBI, TGFBR2, TGFBR3, TGM2, THBD, THBS3, THSD4, TIMP2, TIMP3, TIPARP, TLCD1, TLE4, TLE5, TLN1, TM4SF1, TMBIM6, TMEM100, TMEM107, TMEM119, TMEM123, TMEM163, TMEM204, TMEM38A, TMEM59, TMEM70, TMEM91, TMEM98, TMOD3, TMSB10, TNC, TNFAIP2, TNFAIP6, TNFRSF10D, TNFRSF1B, TNFSF10, TNFSF13B, TNS2, TNS3, TNXB, TOB1, TOM1L1, TOP1, TPD52L1, TPM1, TPM3, TPPP3, TPT1, TRA2B, TRIL, TRIM47, TRIOBP, TRPA1, TSC22D1, TSC22D3, TSPAN33, TSPAN4, TSPAN8, TSTD1, TUBA1B, TUBB2A, TUBB6, TUSC3, TXN, TXNIP, TYMP, UAP1, UBALD2, UBB, UBD, UBE2H, UBE2S, UGCG, UGP2, UNC5C, UQCR11, USF3, VASN, VAT1, VCAM1, VCAN, VCL, VIM, VKORC1, VSIR, VWA1, VWA5A, WARS1, WFDC1, WLS, WNT2B, WNT4, WNT5A, WTAP, XBP1, YBX3, YME1L1, YWHAB, YWHAH, ZC3HAV1, ZFHX3, ZFP36, ZFP36L2, ZHX2, ZMIZ1, ZNF385A, ZNF703, ZNF804B

Column: jem_20250471_tables2.xlsx-Cluster_2_INT-FB-gene
Genes (1091): A2M, ABCA6, ABCA8, ABCC3, ABHD14A, ABI3BP, ABLIM1, ACKR3, ACOT7, ACP5, ACTA2, ACTB, ACTN4, ACVRL1, ADAM28, ADAM33, ADAMDEC1, ADAMTS1, ADAMTS2, ADAMTS5, ADAMTSL1, ADAMTSL3, ADAMTSL4, ADAR, ADGRE5, ADGRL2, ADGRL3, ADH1B, ADISSP, ADRA2A, AFDN, AFF4, AGT, AHNAK2, AK1, AKAP12, AKR1B1, AKR1C1, AKR1C2, AKR1C3, ALDH16A1, ALDH1A1, ALDH1A3, ALPL, ANG, ANGPTL1, ANGPTL4, ANKRD10, ANKRD29, ANKRD50, ANTXR1, ANTXR2, ANXA1, ANXA2, ANXA4, AOPEP, AOX1, AP1S2, AP3S1, APOC1, APOD, APOE, APP, AR, ARF5, ARHGAP18, ARHGAP20, ARHGAP24, ARHGAP26, ARHGAP29, ARHGAP6, ARID4B, ARID5B, ARL2, ARL6IP5, ARPC1B, ARPC2, ARRDC2, ARRDC3, ASAP1, ASB13, ASPN, ATF3, ATF5, ATOSA, ATP1A1, ATP1B1, ATP2A2, ATP2A3, ATP5MC2, ATP5PO, ATP6V0D1, ATP6V0E1, ATRX, B3GNT9, BACE2, BASP1, BAZ2B, BCAT1, BCHE, BCL3, BCLAF1, BDKRB1, BEX3, BGN, BHLHE40, BIN1, BIRC3, BLOC1S1, BLVRB, BMERB1, BMP2, BMP5, BMP7, BMPER, BNIP3L, BRD2, BSG, BTG1, C11orf96, C12orf75, C16orf89, C17orf58, C1QTNF3, C1QTNF7, C1R, C1S, C1orf54, C3, C7, CADM1, CADM3, CALD1, CALHM6, CALM1, CALR, CARD16, CARMIL1, CAV1, CAVIN1, CBR1, CBR3, CCDC102B, CCDC186, CCDC68, CCDC71L, CCDC80, CCDC85B, CCL11, CCL13, CCL19, CCL2, CCL21, CCL8, CCN5, CCND1, CCS, CD24, CD248, CD302, CD320, CD34, CD4, CD44, CD46, CD55, CD59, CD63, CD74, CD81, CD82, CD83, CD9, CD99, CDC42EP1, CDC42EP2, CDC50A, CDH11, CDIPT, CDK6, CDKN1A, CEBPB, CEBPD, CENPW, CEP350, CERS6, CES1, CFD, CFH, CFI, CH25H, CHCHD10, CHD9, CHIC2, CHID1, CHL1, CHRDL1, CHST7, CHSY1, CILP, CKB, CKS1B, CLDN11, CLEC11A, CLEC14A, CLEC2B, CLEC3B, CLMN, CLMP, CLTB, CLTC, CLU, CMIP, CNN2, CNST, COL12A1, COL13A1, COL14A1, COL15A1, COL18A1, COL1A2, COL24A1, COL3A1, COL4A1, COL4A2, COL4A4, COL5A1, COL5A2, COL6A5, COL8A1, COLEC11, COLEC12, COX6C, COXFA4, COXFA4L2, CP, CPE, CPM, CPNE8, CPQ, CRABP2, CREB5, CRIP2, CRISPLD2, CRYAB, CRYBG3, CSF1, CSNK1A1, CSRP1, CSRP2, CTDSPL, CTNNB1, CTSB, CTSC, CTSD, CTSF, CTSH, CTSK, CUTC, CXCL1, CXCL12, CXCL13, CXCL14, CXCL6, CXCR4, CYB5A, CYBRD1, CYGB, CYP1B1, CYP4B1, DAAM1, DAAM2, DACH1, DAZAP2, DBI, DBN1, DCBLD1, DCLK1, DCN, DDAH2, DDIT3, DDIT4, DDX17, DDX24, DENND2B, DEPP1, DESI2, DHRS3, DIO2, DIPK1A, DIXDC1, DKK3, DLG1, DLL1, DMKN, DNAJB4, DPP4, DPT, DRAM1, DSE, DUSP1, DUSP6, DYNLT3, EBF1, ECE1, ECM1, EDIL3, EEA1, EEIG2, EFCC1, EFEMP1, EGLN3, EGR1, EHD2, EIF3E, EIF4G2, ELANE, ELL2, ELN, EMID1, EMILIN1, EMILIN2, EMP1, EMP3, ENAH, ENG, ENPP6, ENTPD1, EPB41L2, EPB41L3, EPHA3, EPHA7, EPHB6, EPHX1, EPSTI1, ERCC6L2, ERGIC1, ERLEC1, ERRFI1, ESD, ETS1, ETS2, EVA1A, EWSR1, EXTL2, F10, F2R, F3, FABP4, FABP5, FAIM2, FAM107B, FAM13A, FAM13C, FAM43A, FARP1, FAT1, FAT4, FAU, FBLIM1, FBLN2, FBLN5, FBN1, FBXL7, FCGRT, FDCSP, FERMT2, FGFR1, FGFR2, FGFR4, FGL2, FHL1, FHL2, FIGN, FILIP1, FILIP1L, FKBP1A, FKBP5, FLNB, FLRT2, FLT3LG, FLYWCH2, FN1, FNDC1, FNDC3B, FOSL2, FOXF1, FOXF2, FRZB, FST, FTL, FUT8, FXYD5, FZD1, FZD7, G0S2, GADD45B, GALNS, GALNT12, GALNT15, GAS1, GAS6, GASK1B, GBGT1, GBP1, GBP2, GBP4, GCC2, GCSH, GDF15, GEM, GFPT2, GFRA1, GGT5, GINM1, GLUD1, GMFG, GNAI1, GNAL, GNAO1, GNG11, GOLGB1, GP1BA, GPC1, GPC3, GPC6, GPCPD1, GPNMB, GPRC5A, GPX3, GPX4, GRAMD2B, GREM1, GREM2, GRK5, GSK3B, GSN, GSTM5, GSTP1, GUCY1A1, GUCY1B1, GYPC, H1-2, H2AJ, H3-3B, HAAO, HAND2, HAPLN1, HAS2, HCFC1R1, HEPH, HERPUD1, HES1, HES4, HIF1A, HIF3A, HINT1, HLA-DPB1, HLA-DRA, HLA-DRB1, HMG20A, HMGB1, HMGCLL1, HMGN2, HNRNPA1, HNRNPA3, HNRNPL, HNRNPU, HNRNPUL1, HOXA5, HPGD, HPSE2, HS6ST1, HSBP1, HSD3B7, HSPA2, HSPB1, HSPB2, HSPB6, HSPB8, HTATIP2, HTRA1, HTRA3, ICAM1, ICAM2, ID1, ID2, IDO1, IER2, IER3, IFI16, IFI27, IFI27L2, IFI6, IFIT2, IFIT3, IFITM1, IFITM2, IFITM3, IGF2, IGFBP3, IGFBP5, IGFBP6, IGFBP7, IGSF10, IL11RA, IL18, IL1R1, IL33, IL34, IL6ST, IL7, IP6K2, IQGAP2, IRF2BPL, IRF8, IRF9, ISG15, ISG20, ITGA1, ITGA2, ITGA8, ITGA9, ITGB1, ITGB1BP1, ITIH5, ITM2A, ITM2C, ITPRID2, ITPRIPL2, JAK1, JAM2, JAZF1, JCHAIN, JDP2, JUN, JUND, KANK2, KAT6B, KAZN, KCNS3, KCTD12, KIAA0040, KIRREL1, KITLG, KLF2, KLF9, KLHL23, KRT18, KRT8, LAMA4, LAMB1, LAMC1, LAP3, LAPTM4B, LARP6, LBH, LBR, LDAF1, LDHA, LDLR, LEPR, LEPROT, LGALS1, LGALS3, LGALS3BP, LHFPL6, LIFR, LIMA1, LMCD1, LMO4, LMOD1, LOXL2, LOXL4, LPP, LRCH2, LRP1, LRRC17, LRRC32, LRRN4CL, LSAMP, LTBP1, LTBP2, LTBR, LUM, LYST, MACF1, MAF, MAFB, MAMDC2, MAML2, MAOA, MAP1B, MAP1LC3A, MAP4K3, MARCHF3, MATN2, MCTP1, MCUB, MDFIC, MDK, MEDAG, METRN, METRNL, MFAP4, MFAP5, MFGE8, MGLL, MGP, MGST1, MGST3, MIF, MLXIP, MMD, MMP14, MMP19, MMP2, MMP23B, MOXD1, MRPS6, MT-ATP8, MT-CO1, MT-ND2, MT-ND3, MT-ND4, MT-ND6, MT1F, MT1X, MT2A, MTHFD2, MTMR2, MTSS2, MUC12, MX1, MX2, MXD4, MXRA5, MXRA8, MYADM, MYC, MYH10, MYH9, MYLK, MYO10, MYO1B, MYO6, NAMPT, NAPA, NBL1, NBPF3, NCAM1, NCBP3, NCOR2, NDFIP1, NDUFS2, NECTIN2, NEDD9, NEGR1, NES, NET1, NEXN, NFATC2, NFIB, NFKBIA, NFKBIZ, NFYB, NHERF2, NIBAN1, NID1, NKX2-3, NPB, NPC2, NPDC1, NPNT, NPR1, NPTN, NQO1, NR2F1, NR4A1, NR4A2, NRIP1, NRP2, NSG1, NT5E, NTF3, NUDT4, NUPR1, OAF, OAS1, OAT, OAZ1, ODF2L, OGN, OLFML3, OMD, OSBPL1A, OSMR, OSR2, OTULINL, P2RX1, P2RX2, P2RY1, P2RY14, PAG1, PAPPA, PAQR5, PARP14, PCDH11X, PCDH18, PCDH19, PCDH7, PCDH9, PCOLCE, PCOLCE2, PCSK6, PDE1A, PDE3B, PDE4B, PDE4DIP, PDGFD, PDGFRL, PDIA3, PDK4, PDLIM1, PDLIM5, PEAK1, PELI2, PELO, PFN1, PGF, PGRMC1, PHACTR2, PHACTR3, PHC2, PHF11, PHGDH, PHLDA1, PHLDB1, PHPT1, PI16, PIGT, PIK3IP1, PKDCC, PLA2G2A, PLAAT4, PLAC9, PLAU, PLCB1, PLD3, PLEKHA5, PLEKHF1, PLEKHH2, PLEKHO1, PLOD1, PLOD2, PLP2, PLPP1, PLPP3, PLSCR1, PLTP, PLXDC1, PLXDC2, PML, PODN, POSTN, PPARG, PPDPF, PPFIBP1, PPIB, PPIC, PPL, PPP1CB, PPP1CC, PPP1R12B, PPP1R14A, PPP1R14B, PPP1R15B, PRDM1, PRDX1, PRDX4, PRELP, PREX2, PRKAR1A, PRKAR2B, PRKG1, PRNP, PROCR, PROS1, PRPF38B, PRR16, PRRC2B, PRRX1, PRSS23, PSD3, PSME1, PTCH1, PTEN, PTGDS, PTGER2, PTGER4, PTGIS, PTK7, PTMS, PTN, PTS, PTX3, PXDC1, PXDN, PXK, QSOX1, RAB31, RAD21, RALA, RAMP2, RAMP3, RAP2A, RASD1, RASL11A, RB1CC1, RBBP6, RBBP7, RBMS3, RBP1, RBP5, RBPJ, RBPMS, RCN1, RCN2, RCN3, RCSD1, RDH10, RDX, RERG, REV3L, REXO2, RFTN1, RGCC, RGMA, RHBDD2, RHOB, RHOBTB3, RHOJ, RNASE4, RNASET2, RND3, RNH1, RNPC3, ROCK2, RPL10, RPL15, RPL23A, RPL26, RPL27A, RPL31, RPL34, RPL36AL, RPL5, RPL7, RPL8, RPL9, RPLP1, RPS14, RPS15, RPS17, RPS18, RPS20, RPS23, RPS25, RPS26, RPS4X, RPS6, RPS6KA2, RPS7, RRAD, RRBP1, RSPO3, RTN4, RUNX1, RUNX2, RXRA, S100A10, S100A11, S100A13, S100A4, S100A6, S1PR3, SAMD11, SAMHD1, SAT1, SBF2, SCARB2, SCARF2, SCD5, SCN7A, SCT, SCUBE1, SCUBE2, SDC2, SDC3, SDCBP, SDK1, SEC14L1, SEC31A, SELENBP1, SELENOM, SELENOP, SEMA3A, SEMA3B, SEMA3C, SEMA3E, SEMA5A, SEMA6D, SEPHS2, SEPTIN11, SEPTIN4, SERPINB9, SERPINE2, SERPINF1, SERPING1, SERPINH1, SET, SFPQ, SFRP1, SFRP2, SGCD, SGCE, SH3BGRL3, SH3BP5, SH3D19, SH3PXD2A, SHISA3, SLC25A25, SLC25A4, SLC38A2, SLC66A3, SLFN12, SLIT3, SLITRK6, SLK, SLPI, SMARCA5, SMIM10, SMIM14, SMIM3, SMOC2, SMPDL3A, SMTN, SNAI1, SOD1, SOD2, SOD3, SON, SOX4, SPARC, SPARCL1, SPON1, SPON2, SPRED1, SPRY1, SPRY2, SRPX, SRSF5, SSBP3, SSPN, SSR3, ST6GALNAC6, ST8SIA4, STAT2, STAT3, STK39, STMN2, STON1, STRN3, STXBP6, SULF1, SUMF2, SYNDIG1, SYNE2, SYNPO2, TAC3, TACC1, TAFA5, TAGLN, TAGLN2, TAMALIN, TANC1, TBCC, TBX2, TCEA3, TCF12, TCF21, TCIM, TES, TFPI, TFPI2, TGFB1, TGFB1I1, TGFBI, TGFBR3, TGM2, THBD, THBS2, THSD4, THY1, TIMP1, TIMP2, TIMP3, TIPARP, TIPE3, TLE4, TLE5, TLN1, TLR4, TM4SF1, TMEM106C, TMEM119, TMEM150C, TMEM165, TMEM176A, TMEM176B, TMEM204, TMEM59L, TMEM98, TMOD3, TMTC3, TMX3, TNC, TNFRSF10D, TNFRSF1A, TNFSF13B, TNKS2, TNS2, TNXB, TOP1, TPD52L1, TPM4, TRIL, TRIOBP, TRPA1, TRPC6, TSC22D1, TSHZ2, TSLP, TSPO, TSTD1, TTC17, TUBA1A, TUBA1B, TUSC3, TXNDC5, TXNIP, UACA, UAP1, UBC, UBE2E3, UBE2H, UBE2S, UCHL1, UGDH, UGP2, UNC5B, UNC5C, UNC5D, USP53, UTRN, VAT1, VCAM1, VCAN, VCL, VEGFB, VEGFD, VKORC1, VMP1, VSTM4, WARS1, WFDC1, WLS, WNT2B, WNT4, XAF1, YAF2, YWHAB, ZC3HAV1, ZEB1, ZEB2, ZFAND5, ZFP36L2, ZMIZ1, ZNF536, ZNF608, ZNF804A

Column: jem_20250471_tables2.xlsx-Cluster_3_SM_FB-gene
Genes (1275): A1BG, A2M, A4GALT, AADACL2, ABCA8, ABCA9, ABCC4, ABHD14A, ABHD17C, ABL1, ABLIM1, ACAP2, ACKR3, ACKR4, ACOT7, ACP1, ACP5, ACTA2, ACTG1, ACTN1, ACTN4, ACYP1, ADAM28, ADAM33, ADAMDEC1, ADAMTS1, ADAMTS5, ADAMTSL3, ADAMTSL4, ADAR, ADD3, ADGRD1, ADGRE5, ADGRL2, ADGRL3, ADH1B, ADI1, ADIRF, ADRA2A, AEBP1, AFF1, AFF3, AFF4, AHNAK, AHNAK2, AIF1L, AK1, AKAP13, AKR1B1, AKR1C1, AKR1C2, AKR1C3, ALDH16A1, ALDH1A1, ALDH1A3, ALKAL2, AMD1, ANG, ANGPTL1, ANGPTL2, ANGPTL4, ANKRD10, ANKRD29, ANKRD50, ANTXR2, ANXA1, ANXA2, ANXA4, AOPEP, AOX1, AP3S1, APBB1IP, APLP2, APOC1, APOD, APOE, APP, APRT, ARF5, ARGLU1, ARHGAP18, ARHGAP21, ARHGAP24, ARHGAP29, ARHGAP42, ARID4B, ARID5B, ARL2, ARL4D, ARL6IP1, ARL6IP5, ARPC1B, ARPC2, ARRDC2, ASAP1, ASAP2, ASPN, ATF3, ATF5, ATF7IP, ATOSA, ATP1A1, ATP1B1, ATP2B1, ATP5F1E, ATP5MC2, ATP6V0E1, ATRAID, ATRX, AXL, BAZ2B, BCAT1, BCKDHB, BCL3, BDKRB1, BHLHE40, BIN1, BIRC3, BLOC1S1, BLVRB, BMERB1, BMP2, BMP4, BMP5, BMPER, BNIP3L, BOD1L1, BRI3, BST1, BTG1, BTG2, BZW1, C11orf96, C12orf75, C16orf89, C17orf58, C1QL1, C1QTNF3, C1QTNF7, C1R, C1RL, C3, CA12, CAB39L, CACNA2D1, CADM1, CADM3, CALD1, CALM1, CAMK2N1, CANX, CAPN2, CAPN6, CAPZB, CARD16, CARMIL1, CAST, CAV2, CAVIN1, CAVIN3, CBLB, CBR3, CCDC102B, CCDC51, CCDC68, CCDC69, CCDC71L, CCDC80, CCL11, CCL13, CCL19, CCL2, CCL21, CCL8, CCN1, CCN2, CCN5, CCND1, CCND3, CCNI, CCNL1, CCT6A, CD14, CD24, CD248, CD302, CD320, CD34, CD4, CD44, CD46, CD55, CD59, CD63, CD70, CD74, CD82, CD83, CD99, CDA, CDC37L1, CDC42EP1, CDC50A, CDH11, CDKN1A, CDKN1C, CDKN2B, CDO1, CEBPB, CELF2, CERCAM, CERS6, CES1, CFD, CFI, CH25H, CHCHD10, CHIC2, CHID1, CHL1, CHRDL1, CIB2, CIBAR1, CILP, CIMAP1B, CIRBP, CITED2, CITED4, CKB, CKS1B, CLDN11, CLEC14A, CLEC3B, CLIC1, CLIP3, CLIP4, CLMN, CLMP, CLSTN3, CLTB, CLU, CMBL, CMIP, CMTM3, CMTM6, CNN2, CNN3, CNST, COL12A1, COL13A1, COL14A1, COL15A1, COL18A1, COL1A2, COL27A1, COL3A1, COL4A1, COL4A2, COL4A5, COL5A1, COL5A2, COL6A3, COL6A5, COL8A1, COLEC11, COLEC12, COPZ2, COX6C, COX7A1, COXFA4, COXFA4L2, CP, CPNE8, CPQ, CPVL, CRABP2, CREB5, CRIP1, CRIP2, CRISPLD2, CRYAB, CRYBG3, CRYL1, CSF1, CSNK1A1, CSRP1, CSRP2, CST3, CSTB, CTDSPL, CTHRC1, CTNNB1, CTSA, CTSC, CTSF, CTSK, CTSS, CTSZ, CUTC, CXCL1, CXCL12, CXCL13, CXCL14, CXCL2, CXCL6, CXCR4, CYB5A, CYBRD1, CYGB, CYP1B1, CYP4B1, DAAM1, DAAM2, DAB2, DACH1, DARS1, DAZAP2, DBI, DBN1, DCBLD1, DCLK1, DCN, DDAH2, DDHD1, DDIT3, DDIT4, DDR2, DDX17, DEGS1, DENND2B, DEPP1, DERL1, DESI2, DIAPH1, DIO2, DIXDC1, DKK3, DLC1, DLL1, DMD, DMKN, DOCK4, DPP7, DPT, DPYSL2, DRAM1, DUSP1, DUSP6, DYNLL1, DYNLT1, EBF1, ECE1, ECM2, EDIL3, EDNRB, EEF2, EEIG2, EFCC1, EFEMP1, EGR1, EHD2, EID1, EIF1, EIF2S3, EIF3L, EIF4B, ELF1, ELN, EMID1, EMILIN1, EMILIN2, EMP1, EMP2, EMP3, ENAH, ENC1, ENHO, ENPP6, EPAS1, EPB41L2, EPB41L3, EPHA3, EPSTI1, ERCC6L2, ERGIC1, ERLEC1, ERP29, ERRFI1, ESD, ETHE1, ETS1, ETS2, EVA1A, EVA1B, EWSR1, F10, F2R, F3, FAAP20, FABP3, FABP4, FABP5, FADS1, FAM107A, FAM107B, FAM114A1, FAM180A, FAM43A, FARP1, FAT1, FBLIM1, FBLN1, FBLN2, FBN1, FBP1, FBXO21, FBXO32, FCGRT, FDCSP, FEZ1, FGFR1, FGFR2, FGFR4, FGL2, FHL2, FILIP1, FILIP1L, FKBP5, FLNA, FLRT2, FLT3LG, FMO2, FN1, FNDC1, FNDC5, FOSL2, FOXF1, FOXF2, FOXO1, FRMD6, FRZB, FST, FSTL1, FTH1, FTL, FXYD1, FXYD5, FXYD6, FYN, FZD1, G0S2, GABARAPL1, GADD45G, GALNT12, GALNT15, GAS1, GAS7, GASK1A, GASK1B, GBGT1, GBP1, GBP2, GBP4, GCC2, GCLM, GCSH, GEM, GFOD1, GFPT2, GGT5, GJA1, GLRX, GMFG, GNAI1, GNG11, GNG2, GOLGA8A, GOLGB1, GP1BA, GPBAR1, GPC1, GPC3, GPNMB, GPRC5A, GPX3, GPX4, GRAMD2B, GREM1, GREM2, GRIA4, GRIK1, GRK5, GRN, GSDMD, GSN, GSTM3, GSTP1, GTF2B, GTF2I, GUCY1A1, GUCY1B1, GUK1, GYPC, H2AJ, H2AZ1, HAAO, HACD4, HAND2, HAPLN1, HAPLN3, HAS2, HCFC1R1, HDAC1, HEPH, HERPUD1, HES1, HES4, HEXA, HEXB, HIF1A, HIGD1A, HLA-A, HLA-DPB1, HLA-DRA, HLA-DRB1, HLA-F, HMCN2, HMG20B, HMGB1, HMGN1, HMGN2, HNRNPA1, HNRNPA2B1, HNRNPA3, HNRNPD, HNRNPK, HNRNPL, HNRNPR, HNRNPU, HNRNPUL1, HPGD, HPSE2, HS6ST1, HSBP1, HSD11B1, HSD3B7, HSPA1A, HSPA1B, HSPA2, HSPA5, HSPB1, HSPB2, HSPB6, HSPB8, HSPG2, HTRA1, HTRA3, ID1, ID3, IDO1, IER2, IER3, IFI27, IFIT2, IFITM1, IFITM3, IFNGR1, IGF1, IGF2, IGFBP3, IGFBP4, IGFBP6, IGFBP7, IGSF10, IL15, IL16, IL18, IL1R1, IL27RA, IL34, IL4R, IL6, IL6ST, IL7, INMT, INTS6, IQGAP2, IRAG1, IRF1, IRF2BPL, IRF8, IRF9, ISG15, ISG20, ISLR, ISOC1, ISYNA1, ITGA11, ITGA2, ITGA8, ITGAV, ITGB1, ITGB1BP1, ITGB5, ITIH5, ITM2A, ITM2B, ITPR1, ITPR2, ITPRID2, ITPRIPL2, JAK1, JAM2, JAZF1, JDP2, JUND, KANK1, KAZALD1, KCNS3, KDELR3, KHDRBS1, KIAA0040, KITLG, KLF2, KLF4, KLF9, KLHL23, KMT2E, KRT18, KRT222, KRT24, KRT8, KTN1, LAMA2, LAMA4, LAMB1, LAMB2, LAMP2, LAP3, LAPTM4B, LARP6, LAYN, LBH, LBR, LDAF1, LDHA, LDHB, LDLR, LEPR, LGALS1, LGALS3, LHFPL6, LIFR, LIMA1, LIMS1, LMCD1, LMO3, LMOD1, LOXL2, LPAR1, LPP, LRATD1, LRIG3, LRPAP1, LRRC17, LRRFIP2, LRRK1, LRRN4CL, LSM14A, LSP1, LTBP2, LTBP3, LTBP4, LTBR, LUC7L3, LUM, LUZP1, LVRN, MACF1, MACROH2A1, MAFB, MAFF, MAMDC2, MAML2, MAN1A1, MAOA, MAP1A, MAP1B, MAP1LC3A, MAP3K8, MAP4K3, MAPK10, MAPKAP1, MARCHF2, MARCHF3, MARCKSL1, MCL1, MCTP1, MCTP2, MCUB, MDFIC, MDK, MEDAG, METRNL, MFAP5, MFGE8, MGAT1, MGLL, MGP, MGST1, MGST3, MICALL2, MLXIP, MMD, MMP11, MMP16, MMP19, MMP2, MMP23B, MOXD1, MRC2, MRPL14, MSC, MT-ATP8, MT-CO1, MT-ND2, MT-ND3, MT-ND4, MT-ND6, MT1A, MT1E, MT1M, MT1X, MT2A, MTSS2, MUC12, MUSK, MX1, MX2, MXD4, MXRA5, MXRA7, MYADM, MYC, MYDGF, MYH10, MYH9, MYLK, MYO10, MYO1B, MYOC, MZT2B, NAA38, NABP1, NAP1L1, NBL1, NCAM1, NCBP3, NCK2, NCOR2, NDRG2, NDUFA13, NDUFB7, NDUFS2, NDUFS5, NECTIN2, NENF, NES, NET1, NEXN, NFASC, NFIX, NFKBIZ, NHERF2, NIBAN1, NID1, NINJ1, NKX2-3, NLGN4X, NONO, NPB, NPC2, NPDC1, NPNT, NPR1, NPTN, NQO1, NR1H4, NR2F1, NR2F2, NR4A1, NREP, NRIP1, NRP1, NRP2, NSD1, NSD3, NSG1, NT5E, NTAN1, NTF3, NTN4, NUCB2, NUDT4, NUPR1, NXN, OAT, OAZ1, ODF2L, OGFRL1, OGN, OLFML2A, OLFML3, OMD, OSBPL8, OSMR, OSR1, OSR2, OST4, OTUD1, OTULINL, P2RX1, P2RX2, P2RY1, P4HA2, PABPC1, PABPN1, PAG1, PALLD, PALM, PAM, PAMR1, PAPLN, PAPPA, PARM1, PARP14, PAXBP1, PBX1, PBX3, PCBP2, PCBP3, PCDH18, PCDH19, PCDH7, PCDH9, PCOLCE, PCOLCE2, PDE3B, PDE4DIP, PDE5A, PDE7B, PDGFD, PDGFRA, PDGFRL, PDIA5, PDK4, PDLIM1, PDLIM3, PDPN, PDZRN4, PEAK1, PFN1, PGF, PGLS, PHACTR2, PHACTR3, PHC2, PHF11, PHF14, PHGDH, PHLDA1, PI16, PID1, PIGT, PIK3IP1, PIK3R1, PIK3R3, PIM3, PITX1, PKDCC, PKIG, PKM, PLA2G2A, PLAAT4, PLAC9, PLAT, PLAU, PLBD1, PLCB1, PLD3, PLEKHF1, PLEKHH2, PLEKHO1, PLIN2, PLK2, PLOD1, PLP2, PLPP1, PLPP3, PLSCR1, PLXDC1, PLXNB2, PMEPA1, PML, PMP22, PNISR, PNRC1, PODN, POLA2, POLR2L, POSTN, PPA1, PPIC, PPL, PPP1CB, PPP1CC, PPP1R14A, PPP1R14B, PPP1R2, PRDM1, PRDX1, PRDX4, PRDX5, PRELP, PREX2, PRKAR1A, PRKAR2B, PRKG1, PRMT1, PRNP, PRPF38B, PRR16, PRRG3, PRRX1, PRSS23, PSAP, PSD3, PSMB10, PSME2, PTCH1, PTEN, PTGDR2, PTGER2, PTGER4, PTGIS, PTGS2, PTK7, PTMA, PTMS, PTPA, PTPRD, PTPRK, PTPRM, PTS, PTX3, PWWP2A, PXDC1, PXDN, PXN, QSOX1, RAB13, RAB31, RAB32, RAB8B, RAD21, RAI14, RAMP2, RAMP3, RASD1, RASL11A, RBBP7, RBP1, RBP5, RBPMS, RCAN2, RCN1, RCN2, RCN3, RCSD1, RDH10, RDX, RECK, RELB, RERG, REST, REXO2, RFLNB, RFTN1, RGCC, RGS10, RGS16, RHBDD2, RHOA, RHOC, RHOQ, RNASE4, RNF145, RNF146, RNF150, RNH1, ROBO1, ROCK2, RPL3, RPL36, RPL6, RPS16, RPS27L, RPS6KA2, RPS7, RRBP1, RSPO3, RTN3, RTN4, RUNX1, RUNX2, S100A10, S100A11, S100A13, S100A16, S100A4, S100A6, SAMD11, SAMHD1, SAP18, SASH1, SAT1, SAT2, SBDS, SBF2, SCARA5, SCARB2, SCD5, SCN1B, SCP2, SCPEP1, SCT, SCUBE1, SCUBE2, SDC2, SDC3, SDCBP, SELENBP1, SELENOP, SELENOW, SEMA3B, SEMA3C, SEMA3E, SEMA5A, SEMA6D, SEPTIN11, SEPTIN4, SERF2, SERPINB6, SERPINB9, SERPINE2, SERPINF1, SERPING1, SERPINH1, SESTD1, SET, SF1, SFRP1, SFRP2, SGCE, SGMS2, SH3BGRL3, SH3BP5, SH3PXD2A, SH3PXD2B, SHISA3, SHISA6, SLC16A4, SLC25A4, SLC25A6, SLC29A1, SLC38A2, SLC39A1, SLC39A14, SLC3A2, SLC40A1, SLC9A9, SLCO2B1, SLFN12, SLIT2, SLIT3, SLITRK6, SLPI, SMAP2, SMIM10, SMIM14, SMIM3, SMPDL3A, SMTN, SMYD4, SNAI1, SNX21, SOCS1, SOD1, SOD2, SOD3, SON, SOX4, SOX6, SPARC, SPATS2L, SPON1, SPON2, SPRED1, SPRY4, SPRYD3, SPTAN1, SRM, SRPX, SRSF5, SSBP3, SSC5D, SSPN, SSR3, SSR4, ST8SIA4, STAT1, STAT2, STAT3, STMN1, STMN2, STON1, SULF1, SULF2, SVBP, SVEP1, SYDE1, SYNDIG1, SYNGR1, SYNGR2, SYNPO2, SYPL1, TAC3, TAF15, TAGLN, TAGLN2, TANC1, TAPBP, TBC1D2B, TBX2, TBX3, TCEA3, TCF12, TCF21, TCF4, TCIM, TDO2, TEAD1, TENT5A, TES, TFPI, TGFB1, TGFB1I1, TGFBI, TGFBR3, TGM2, THBD, THBS2, THBS3, THSD4, THY1, TIMP1, TIMP2, TIMP3, TIPARP, TJP1, TLE4, TLN1, TM4SF1, TMED10, TMED3, TMEM106C, TMEM119, TMEM123, TMEM150C, TMEM165, TMEM176A, TMEM176B, TMEM204, TMEM37, TMOD3, TMSB10, TMSB4X, TNC, TNFAIP2, TNFAIP6, TNFRSF10D, TNFRSF1A, TNFRSF1B, TNFRSF21, TNFSF10, TNFSF13B, TNFSF9, TNS3, TNXB, TOMM7, TOP1, TPD52L1, TPM1, TPM2, TPM3, TPM4, TPPP3, TPST1, TRIL, TRIOBP, TRIP10, TRPA1, TSC22D1, TSLP, TSPAN11, TSPAN3, TSPAN33, TSPO, TTC17, TUBA1A, TUBA1B, TUBB2A, TUBB4B, TUSC3, TWIST2, TWSG1, TXN, TYMP, UACA, UAP1, UBALD2, UBC, UBXN1, UCHL1, UGCG, UGDH, UGP2, UNC5B, UNC5C, USP10, USP53, UTRN, VASN, VAT1, VCAM1, VCAN, VCL, VCP, VEGFB, VEGFD, VIM, VIPR2, VKORC1, VMP1, VSIR, VSTM4, VWA1, WARS1, WFDC1, WLS, WNT4, WNT5A, XAF1, XBP1, XRN2, YAF2, YME1L1, YWHAH, ZEB2, ZFAND5, ZFHX3, ZFP36, ZNF22, ZNF385A, ZNF608
